Paper: PMC5312585
Gene lists read by software from the paper's tables and supplementary files (Rummagene). Names were converted to human gene symbols, whatever the organism studied; row order is not kept.

Column: 12864_2017_3581_MOESM3_ESM.xlsx-Hoja1-Unnamed_1
Genes (61): ACAA2, ALG2, ANPEP, ARG2, ASAP3, ATP5ME, CAPN2, CCL5, CHPF, CIRSR, CKAP4, CREBBP, DDX39B, DERL2, DNAJB2, EIF3D, EIF3I, EIF4G3, ELAC2, EPRS1, ERBIN, ETNK1, FGD3, FLAD1, GFPT1, GMPPA, HLA-DRA, HMGCL, HSP90B1, IL2RB, IL6R, ITGAL, ITPKB, LIMK1, MAPK3, MTHFD1, MYH9, NAIP, NANS, NFKBIE, NT5M, PAFAH2, PIGO, PIK3R1, PLAA, POLG, POLR1A, POLR2A, PPT2, PRKCD, PSEN1, RANBP2, RRBP1, SH2B2, SPTLC1, SSR1, STAT4, TNFAIP3, UBQLN1, VCP, XPOT

Column: 12864_2017_3581_MOESM2_ESM.xlsx-AdditionalFile_1-Additional_File_2_Genes_in_QTL_regions_containing_relevant_functional_variants
Genes (314): ABCF1, ABR, ABRACL, ACAA2, ACOT4, ADAM15, ADAP1, ADAR, AGFG1, ALG2, ALKBH1, ANKFY1, ANP32E, ANPEP, AREL1, ARFGEF3, ARG2, ARHGAP17, ARHGAP25, ARHGEF11, ARHGEF19, ARHGEF2, ARID1B, ASAP3, ATOSB, ATP13A2, ATP2A3, ATP5ME, ATXN2L, B3GALNT2, BAG6, BAZ1B, BCL9, BICD2, BIN2, BLTP3A, BRD10, BRPF3, BUD23, BYSL, C6orf120, C6orf132, CAMTA2, CAPN2, CCL5, CCT3, CD2AP, CEMIP2, CEP44, CHPF, CIRSR, CITED2, CKAP4, CLTA, CLUH, COBLL1, COG7, COMMD4, COMMD9, COQ8A, CPLANE2, CRCP, CREBBP, CROCC, CSNK2B, CTNNAL1, CUL7, CUL9, CUTA, CUX1, CXXC1, CYB5D2, DDR1, DDX39B, DENND4B, DERL2, DMAC1, DNAAF5, DNAJA4, DNAJB2, DOCK5, DSP, EEIG2, EFNA1, EFNA4, EIF3D, EIF3I, EIF4G3, ELAC2, EMC1, EML6, EPRS1, ERBB3, ERBIN, ERGIC2, ETNK1, FAN1, FGD3, FLAD1, FLII, FOXP4, FZD5, GABBR1, GAS2L2, GDPD5, GFPT1, GMPPA, GNL1, GNMT, GOLM1, GPATCH2L, GPATCH4, GTF3C1, H1-6, H1-7, HAPLN3, HDAC7, HEATR6, HIRIP3, HIVEP2, HLA-DRA, HMGCL, HNRNPA3, HPF1, HSDL2, HSP90B1, IGF2R, IGSF8, IKZF4, IL2RB, IL6R, ILF2, INSIG2, IQCC, ITGAL, ITPKB, ITPRID2, IWS1, JTB, KANSL2, KCNK1, KDM1A, KDM3A, KIF1C, KLF7, KMT2D, KRT5, KTN1, LARGE1, LDLRAD3, LEMD3, LIMK1, LLPH, LMTK2, LRRC1, LUZP1, LYPLA2, MAPK3, MAST4, MBD6, MCL1, MCM3, METTL22, MIA3, MINDY1, MINK1, MLLT3, MNT, MRPL9, MRPS10, MRPS18A, MTHFD1, MUC1, MVP, MYBBP1A, MYH9, NAIP, NANS, NCOR1, NEIL1, NFE2L1, NFKBIE, NHLRC1, NHSL3, NIFK, NOP58, NT5M, NUBP1, NUDT17, OBSL1, OPTN, PAFAH2, PEX6, PIGO, PIK3R1, PLAA, PLAGL1, PLEKHH1, PLIN2, PLOD3, PMS2, POLG, POLR1A, POLR2A, PPT2, PRKCD, PRPF8, PRR14, PRRC2A, PRRC2C, PSEN1, PSMD4, PSME4, PTBP3, PTK2B, PTPN18, PUM1, R3HDM1, R3HDM2, RAB25, RAB3GAP2, RAI1, RANBP2, RASEF, RFFL, RGL2, RGP1, RHOBTB2, RIC1, RIF1, RNF167, RNF25, RPA1, RPL29, RPRD2, RRBP1, RREB1, RSRP1, SACK1G, SARM1, SELENBP1, SERINC2, SGSM2, SH2B2, SHF, SIRT5, SLC35B3, SLC38A2, SMARCC2, SMCR8, SP140, SPATA20, SPECC1, SPNS1, SPTLC1, SREBF1, SSR1, STAT4, STX1A, STX8, SUN1, SUPT6H, TAGLN2, TANC1, TDP2, TEX264, TJAP1, TLNRD1, TMCC3, TMEM219, TMEM63A, TMEM63B, TMEM97, TNFAIP3, TNFRSF21, TNS2, TNS3, TOP3A, TP53I13, TRAPPC1, TRIM26, TRIM35, TRIM56, TRRAP, TSC22D4, TSPAN3, TTLL4, TUBA4A, UBL7, UBN1, UBQLN1, UNC45A, USP43, USP7, UTP20, VCP, VPS33B, VPS52, VWA8, WDFY1, WDR26, WDR46, WHAMM, XPOT, YLPM1, ZBTB22, ZBTB7B, ZC3H7A, ZNF200, ZNF592, ZNF593, ZNF646, ZNF687, ZNF768

Column: 12864_2017_3581_MOESM7_ESM.xlsx-AdditionalFile_6-Unnamed_3
Genes (18): ACACA, ACSL1, ACSS2, BTN1A1, CEL, DBI, DGAT1, FABP3, FABP4, FASN, GPAM, LPIN1, LPL, PLIN2, SCD, SLC27A6, VLDLR, XDH

Column: 12864_2017_3581_MOESM4_ESM.xlsx-Hoja1-Unnamed_6
Genes (24): ACAA2, CAPN2, CCL5, CKAP4, DDX39B, DERL2, DNAJB2, EIF3D, EIF3I, EIF4G3, ELAC2, ERBIN, HSP90B1, MAPK3, NAIP, PLAA, PPT2, RANBP2, RRBP1, SSR1, TNFAIP3, UBQLN1, VCP, XPOT

Column: 12864_2017_3581_MOESM6_ESM.xlsx-AdditionalFile_5-Unnamed_3
Genes (5): CSN1S1, CSN2, CSN3, LALBA, PAEP
